Paper: PMC10333192
Source: Rummagene, which extracts columns of genes from supplementary tables. Genes are given as human symbols even where the study used another organism, and not in the table's order.

Column: 41467_2023_39722_MOESM1_ESM.pdf-0-Exploratory_markers
Caption: cell surface markers followed by an analysis employing Infinity Flow, a computational machine learning algorithm2**1**  Supplementary Information
Genes (29): CD36, CD69, JAML, CD84, TNFRSF1B, VSIR, TNFRSF8, CXCR3, JAG1, ITGA1, CTLA4, ITGB3, TNFRSF1A, ITGB1, CD40LG, SLAMF6, FASLG, TNFRSF10B, CD27, CD55, CD80, VTCN1, ITGAE, TNFRSF14, CCR4, TNFRSF25, CCR6, CD48, CCR5

Column: 41467_2023_39722_MOESM1_ESM.pdf-2-CD47
Caption: cell surface markers followed by an analysis employing Infinity Flow, a computational machine learning algorithm2**1**  Supplementary Information
Genes (31): TNFSF11, CSF1R, KDR, FLT3, IL2RB, CD200R1, IL7R, ITGB2, CD14, CD276, TFRC, CD5, ESAM, PECAM1, HAVCR2, CD200, PDCD1LG2, SELL, TNFRSF13B, CD9, KLRD1, TNFRSF11A, VCAM1, CD19, FCER2, CD180, TNFSF10, HAVCR1, TREML2, PVR, NCR1

Column: 41467_2023_39722_MOESM1_ESM.pdf-3-MAIR-IV
Caption: cell surface markers followed by an analysis employing Infinity Flow, a computational machine learning algorithm2**1**  Supplementary Information
Genes (35): MADCAM1, CD160, CD300LG, SLAMF1, SDC1, TNFSF8, PTPRC, CD86, CCR3, IL3RA, NRP1, CLEC12A, SEMA4D, VPREB1, PDCD1, ENTPD1, CD6, CD226, ITGA5, BST2, CD44, IL2RG, PROM1, CD38, IL6R, CD70, SPN, CD34, SIGLEC1, ICAM1, CRTAM, CD4, CD24, ITGB4, CD63

Column: 41467_2023_39722_MOESM1_ESM.pdf-4-CD274
Caption: cell surface markers followed by an analysis employing Infinity Flow, a computational machine learning algorithm2**1**  Supplementary Information
Genes (17): LY6D, TNFRSF18, CD28, ICOS, CXCR5, CD93, F3, CD177, CXCR4, LY86, TNFSF4, IL6ST, KLRG1, TNFRSF9, KIT, CD2, IL4R
